Paper: PMC9393234
Source: Rummagene, which extracts columns of genes from supplementary tables. Genes are given as human symbols even where the study used another organism, and not in the table's order.

Column: Table2.XLSX-Sheet1-TNBC_related_targets
Caption: Click here for additional data file
Genes (1537): A4GALT ABCA1 ABCA9 ABCB1 ABCB6 ABCC1 ABCC10 ABCC4 ABCG1 ABCG2 ABL1 ACACA ACADM ACKR3 ACSL4 ACTB ACVR1 ACVR1B ADAM10 ADAM12 ADAM17 ADAM33 ADAM8 ADAR ADGRL2 ADIPOQ ADORA2B ADPRS ADRA1A ADRA2B ADRB2 ADSL AGER AHNAK AHR AHSA1 AIMP2 AKR1C3 AKT1 AKT2 AKT3 ALB ALCAM ALDH1A1 ALDH1A3 ALPK1 ALX3 ANGPT2 ANKRD1 ANKRD36B ANP32E ANTXR1 ANXA1 ANXA2 ANXA3 ANXA5 ANXA6 AP1S3 APC APEX1 APRT AQP3 AQP4 AQP5 AR ARF1 ARHGAP1 ARHGAP18 ARHGAP24 ARHGEF11 ARHGEF16 ARHGEF2 ARID1A ARID1B ARR3 ARRB1 ARRDC3 ARSA ASAP3 ASH1L ASPM ATAD2 ATAD3A ATAD3B ATAD5 ATF4 ATG5 ATG7 ATG9A ATM ATN1 ATR ATXN1 AURKA AXIN2 AXL AZGP1 B3GNT3 BABAM1 BABAM2 BAD BAG2 BAG3 BAK1 BAP1 BARD1 BAX BBC3 BCAP31 BCAR1 BCAR3 BCAS2 BCCIP BCL10 BCL11A BCL2 BCL2A1 BCL2L1 BCL2L12 BCL2L14 BCL3 BCL6 BDNF BECN1 BHLHE40 BHLHE41 BID BIRC2 BIRC3 BIRC5 BLTP2 BMI1 BMS1 BNIP3 BNIP3L BNIPL BRCA1 BRCA2 BRCC3 BRD2 BRD3 BRD4 BRD7 BRD9 BRIP1 BRMS1 BRS3 BSG BTG2 BTG3 BTN3A2 BTRC C16orf82 C1D C1QBP C1orf87 CA9 CAD CADM1 CADM4 CALML3 CALR CAPN1 CASP3 CASP8 CASP9 CASR CASZ1 CAT CAV1 CBLL2 CBX3 CCDC54 CCK CCL2 CCL5 CCN1 CCN5 CCN6 CCNB1 CCND1 CCND2 CCNE1 CCNE2 CCNG1 CCNG2 CCNL2 CCR5 CCR7 CCS CCT3 CCT4 CD163 CD24 CD274 CD44 CD47 CD5L CD68 CD69 CD82 CD8A CDC20 CDC25B CDC25C CDC27 CDC37 CDC42 CDC42SE1 CDC7 CDCA4 CDCA7 CDCP1 CDH1 CDH11 CDH13 CDH2 CDK1 CDK11B CDK12 CDK13 CDK19 CDK2 CDK4 CDK6 CDK7 CDK8 CDK9 CDKN1B CDKN1C CDKN2A CDKN2B CDKN2C CEACAM5 CEBPB CEMIP CENPA CENPK CENPU CERS2 CFAP45 CFB CFI CFL1 CHD1L CHD4 CHEK1 CHEK2 CHGB CHI3L1 CHMP2B CHMP3 CHPT1 CHRNA4 CHST9 CHTOP CHUK CIB1 CILK1 CIP2A CITED4 CKAP4 CLDN1 CLDN3 CLDN6 CLDN7 CLEC2D CLIC4 CLK1 CLK2 CLTA CLU CMA1 CMPK1 CNOT9 CNR2 COL11A2 COL18A1 COL4A2 COL9A1 COL9A2 COL9A3 COMP COMT COPS5 CORO1C COTL1 CP CPA4 CPEB2 CPT2 CRABP1 CRAMP1 CRB3 CREB3L1 CREB3L4 CREBBP CRISP2 CRK CRMP1 CRTC1 CRYAB CRYZ CSF1 CSF1R CSF3R CSMD2 CSPG4 CSRP3 CT83 CTAG1A CTAG1B CTLA4 CTNNB1 CTNND1 CTRC CTSB CTSD CTSK CTSS CUL1 CUX1 CXADR CXCL1 CXCL10 CXCL12 CXCL13 CXCL5 CXCL8 CXCL9 CXCR2 CXCR4 CXCR6 CYBB CYGB CYLD CYP19A1 CYP24A1 CYP2C19 CYP4Z1 CYP7B1 DAAM1 DAB1 DAP DAPK2 DAXX DBP DCDC2 DCLK3 DCN DCTN4 DCTN6 DDB2 DDR1 DDR2 DDX5 DEDD DEK DENR DEPDC1 DHCR24 DHDDS DHODH DHRS3 DHX37 DHX40 DIABLO DIAPH3 DICER1 DIRAS3 DKK1 DKK2 DLK2 DLL4 DMRT1 DNAJB4 DNER DNM1L DNMT1 DNMT3A DOCK1 DOK1 DOT1L DPYD DRAM2 DSC1 DUSP1 DUSP23 DUSP4 DUSP6 DVL1 DYRK2 E2F1 E2F2 E2F6 EBI3 ECT2 EDIL3 EDN1 EDNRA EEF1A2 EEF2K EFEMP1 EFNA1 EFNA4 EGF EGFR EGLN2 EGR1 EI24 EIF2AK3 EIF4A2 EIF4B EIF4E EIF4EBP1 EIF4G1 EIF5A2 ELAPOR1 ELAVL2 ELK1 ELK3 ELMO1 ELOVL1 ELOVL5 ENAH ENPP1 ENY2 EP300 EPAS1 EPCAM EPHA1 EPHA2 EPHA3 EPHB2 EPHB6 EPO EPOR EPSTI1 ERBB2 ERBB3 ERBB4 ERCC1 ERCC2 ERCC4 ERCC6L EREG ERMAP ERN1 ERO1A ESM1 ESR1 ESR2 ESRP1 ESRRA ESRRB ETS1 ETV1 EYA3 EZH2 EZR F11R F2RL1 F2RL2 F3 FA2H FABP3 FABP4 FABP5 FABP7 FAM171A1 FAM20C FANCA FANCD2 FANCF FANCI FANCM FASLG FASN FAT1 FBLIM1 FBXO5 FBXW7 FCGR2A FCGR3A FCGR3B FERD3L FGF2 FGFBP1 FGFR1 FGFR2 FGFR3 FHOD1 FKBP4 FLI1 FLNA FLT1 FLT4 FMO5 FMR1 FN1 FOLH1 FOLR1 FOLR2 FOS FOSB FOSL1 FOXA1 FOXC1 FOXC2 FOXD3 FOXE3 FOXF2 FOXM1 FOXO1 FOXO3 FOXO4 FOXO6 FOXP3 FPR1 FSCN1 FSIP1 FTH1 FZD1 FZD4 FZD5 FZD6 FZD7 FZD8 G6PD GABARAPL1 GABPA GABRA3 GABRP GADD45A GAS1 GAS6 GATA3 GATM GBA1 GBP1 GCLM GDAP2 GDE1 GDF10 GDF11 GFPT1 GFRA1 GGCX GGNBP2 GHR GHRH GINS2 GJA1 GJB2 GLCE GLI1 GLRX3 GLS GMNN GNE GNL2 GNL3 GNRH1 GOPC GORASP1 GOT2 GPER1 GPNMB GPR151 GPR161 GPR42 GPRC6A GPS1 GPX7 GRAP2 GRB7 GREM1 GRK3 GRK5 GRM1 GRPR GSK3B GSR GSTK1 GSTM1 GSTP1 GTF2H1 GTF2H4 GTSE1 GUCY2D GZMB H2AX H2BC12 HAND2 HAVCR2 HBEGF HBG1 HBG2 HCLS1 HDAC1 HDAC3 HDAC6 HDAC8 HDAC9 HEATR6 HES1 HGF HGS HIC1 HIF1A HIPK1 HLA-A HLA-C HMGA1 HMGA2 HNRNPK HNRNPM HOXC6 HOXC8 HOXD13 HP HPGDS HPS5 HPSE HSD3B2 HSF1 HSP90AA1 HSPA4 HSPA5 HSPG2 HTR7 HYAL2 HYCC1 ICAM1 ID4 IDH1 IDH2 IDO1 IDUA IFI27 IFIT2 IFNB1 IFNG IGF1 IGF1R IGF2 IGF2BP2 IGF2BP3 IGFBP3 IGSF8 IKBKE IL10 IL15 IL16 IL17A IL17F IL18 IL18R1 IL19 IL1B IL1RAP IL2 IL22 IL22RA1 IL2RA IL2RB IL2RG IL6 IL6ST ILRUN IMMP2L IMP3 INF2 ING2 INPP4B IRAK1 IRF1 IRF9 ISG15 ISG20 ISL1 ISYNA1 ITCH ITGA11 ITGA3 ITGA5 ITGA6 ITGA9 ITGAX ITGB1 ITGB3 ITGB3BP ITGB4 ITGB5 ITK ITLN1 JAG1 JAG2 JAK1 JAK2 JMJD6 JMY JPT2 JTB JUN JUNB JUND KAT5 KAZN KCNH4 KCNH8 KCNMB2 KDM1A KDM2A KDM2B KDM4C KDM5A KDM5B KDM8 KDR KEAP1 KHDRBS1 KHSRP KIF11 KIF14 KIF15 KIF1B KIF22 KIF4A KIFC1 KIN KISS1 KISS1R KIT KL KLB KLF4 KLF5 KLK1 KLK4 KLK5 KLRB1 KLRC4-KLRK1 KLRK1 KNG1 KRAS KRT20 KRT5 LAG3 LAMA4 LAMTOR5 LAPTM4B LASP1 LATS1 LCE3C LCN2 LDHA LDHB LDLR LEP LEPR LGALS1 LGALS3 LGALS8 LGALS9 LGR5 LGR6 LIFR LILRB1 LIMK1 LIN28A LIN9 LIPG LMNA LMO4 LNPK LONP1 LOXL2 LOXL4 LPA LPAR1 LPAR2 LPAR3 LPIN1 LRG1 LRP1 LRP5 LRP6 LRP8 LRPPRC LRRC26 LTB4R2 LY75 LY75-CD302 LZTS1 MACF1 MAFK MAGEA2 MAOB MAP1LC3A MAP1LC3B MAP2K1 MAP2K5 MAP2K7 MAP3K11 MAP3K2 MAP3K21 MAP3K7 MAPK1 MAPK13 MAPK14 MAPK3 MAPK7 MAPK8 MAPK8IP2 MAPK9 MARCKSL1 MAS1 MAT2B MATN1 MBD2 MCAM MCAT MCL1 MCOLN1 MCTS1 MDM2 MDM4 MECOM MED1 MED12 MELK MERTK MESD MET MEX3A MFAP1 MGMT MGP MKI67 MKNK1 MKNK2 MMAB MMP1 MMP11 MMP12 MMP14 MMP17 MMP2 MMP7 MMP9 MOK MORC2 MPEG1 MPZ MRE11 MRGPRX1 MRGPRX3 MRGPRX4 MS4A1 MSC MSH2 MSH3 MSH6 MSI1 MSLN MST1R MT-CYB MTA1 MTA2 MTBP MTDH MTG1 MTHFR MTMR3 MTOR MTTP MUC1 MUC16 MUC4 MUL1 MUTYH MVP MYB MYC MYCBP MYCL MYLK MYOF MZF1 NAMPT NANOG NAPSA NAXE NBPF1 NBPF12 NCAPD2 NCAPG NCOA3 NCR3LG1 NCSTN NDUFS4 NDUFS7 NECTIN4 NEDD4 NEDD4L NEDD9 NEK2 NES NEU1 NEURL1 NFE2L2 NFIB NFKB1 NFKB2 NGF NGFR NHERF1 NISCH NIT1 NKX2-1 NLRP3 NLRX1 NOC2L NOD1 NOL3 NONO NOS1 NOS2 NOS3 NOTCH1 NOTCH2 NOTCH3 NOTCH4 NPM1 NQO1 NR0B2 NR1D1 NR1I2 NR1I3 NR2C2 NR3C1 NR3C2 NR4A1 NR4A2 NR5A1 NRAS NRF1 NRIP1 NRP1 NRP2 NSD2 NT5E NTF3 NTRK1 NTS NTSR1 NUCLEOLIN NUDT18 NUP62 NUP98 NUSAP1 OBP2A OC90 OGG1 OLFM4 OPN1LW ORAI1 ORC1 OSM OTUD7B OXER1 P4HA1 PADI1 PADI2 PADI4 PADI6 PAEP PAG1 PAK4 PALB2 PARD3 PARK7 PARP1 PARVA PATJ PAX5 PCBP4 PCDHGB7 PCGF2 PCNA PCSK5 PDCD1 PDCD1LG2 PDCD4 PDE7B PDGFRA PDGFRB PDIK1L PDLIM2 PDPN PDZK1 PDZK1IP1 PEA15 PEAR1 PEBP1 PECAM1 PELP1 PEX14 PFDN5 PFN1 PGF PGR PHGDH PIK3CA PIK3CB PIK3CD PIK3CG PIK3R1 PIK3R3 PIM1 PIMREG PIN1 PIP PITX2 PIWIL1 PIWIL4 PKD1 PKD2 PKM PKN2 PLA2G2A PLAUR PLCD1 PLIN1 PLIN4 PLK1 PLK3 PLPPR5 PLXNA1 PMAIP1 PML PMVK POGZ POLD1 POLDIP2 POLE POLR2A POR POU3F3 POU5F1 POU5F1B PPARA PPARG PPIAL4A PPIG PPL PPP1R2C PRCC PRDM13 PRDM14 PRDM2 PRDX1 PRDX2 PRDX5 PRF1 PRICKLE1 PRKAA1 PRKAA2 PRKAB1 PRKAR1A PRKCA PRKCB PRKD1 PRKD2 PRKD3 PRKN PRL PRMT1 PROCR PROM1 PRRT2 PRRX1 PRRX2 PRSS55 PSAT1 PSIP1 PSMB4 PSMB5 PSMC3IP PSMD14 PSMD9 PTBP2 PTCH2 PTEN PTGS2 PTK2 PTK2B PTK6 PTK7 PTN PTP4A3 PTPA PTPN11 PTPN12 PTPN22 PTPN3 PTPN6 PTPN7 PTPRA PTPRC PTPRF PTPRU PTPRZ1 PTTG1 PVR PYHIN1 RAB1A RAB1B RAB25 RAB27A RAB5A RAB6A RAB7A RAB7B RABEP2 RAC1 RACK1 RAD51 RAD51AP1 RAD51B RAD51D RAD54L RAF1 RALBP1 RAPGEF3 RARA RARB RASA1 RASA4 RASAL2 RASGRF1 RASGRF2 RASGRP1 RASSF1 RASSF6 RBM3 RBP7 RCC1 RCOR1 RECQL RECQL5 REG4 RELA REST RET RFC3 RGMA RGS20 RGS3 RHOA RICTOR RIPK1 RIPK2 RIT1 RLF RMDN2 RNASE3 RND1 RNF103-CHMP3 RNF11 RNF115 RNF19A RNF8 ROR1 ROS1 RPA1 RPE65 RPL39 RPLP1 RPS27 RPS6KA1 RPS6KA2 RPS6KA3 RPS6KB1 RPS6KB2 RPTOR RRM1 RSPO1 RSRC2 RUMY2 RUNX1 RUNX2 RUNX3 RXRA S100A11 S100A12 S100A14 S100A4 S100A8 S100A9 S100PBP SAA1 SAA2 SAFB SARDH SARNP SASH1 SATB2 SCGB3A1 SCN8A SCUBE2 SCYL1 SDC1 SDCBP SDHB SDS SELE SEMA3A SEMG1 SENP2 SEPHS2 SEPTIN4 SERPINA1 SERPINB2 SERPINE1 SERPINF1 SESN2 SET SETBP1 SETD1A SETD2 SFN SFPQ SFRP1 SFRP2 SGSM3 SIAH1 SIDT1 SIGLEC7 SIK2 SIN3A SIN3B SIRT1 SIRT5 SIX2 SKA1 SKI SKP2 SLC11A2 SLC16A1 SLC16A3 SLC16A4 SLC1A5 SLC22A17 SLC22A23 SLC22A3 SLC25A1 SLC25A16 SLC25A33 SLC27A4 SLC2A1 SLC2A2 SLC2A3 SLC2A5 SLC30A2 SLC30A7 SLC4A7 SLC52A1 SLC5A1 SLC67A1 SLC6A3 SLC7A11 SLC9A1 SLCO6A1 SLFN12 SLN SLPI SMAD2 SMAD3 SMAD4 SMAD7 SMARCA1 SMARCA4 SMARCD3 SMC1A SMG1 SMN1 SMN2 SMR3B SMS SMUG1 SMURF2 SMYD2 SNAI1 SNAI2 SNCA SNCG SNIP1 SNX27 SOAT1 SOCS1 SOCS3 SOD2 SOD3 SOX10 SOX2 SOX4 SOX5 SOX8 SPA17 SPAG5 SPAG9 SPANXB1 SPARC SPATA2 SPDYA SPEN SPG7 SPHK1 SPIN1 SPOP SPP1 SPPL3 SPRY1 SPZ1 SQSTM1 SRARP SRC SRD5A1 SRGN SRL SRSF2 SRSF3 SSBP1 SST SSTR4 ST14 ST3GAL6 ST6GAL1 ST6GALNAC5 ST8SIA1 STAR STAT1 STAT3 STIM1 STING1 STMN1 SULT1A1 SUV39H1 SYK SYNPO2 SYT1 SYTL1 TAB1 TAC1 TACC3 TACR1 TACSTD2 TARBP2 TARDBP TBC1D9 TBCE TBK1 TBX1 TBX21 TCF3 TDO2 TEAD1 TET1 TEX9 TF TFCP2L1 TFEB TFPI2 TFRC TGFA TGFB1 TGFB2 TGFBR3 THBS1 THBS2 THEMIS2 THRB THY1 TICAM2 TIMM8A TIMP1 TIMP2 TINAGL1 TIPIN TKT TLE3 TLN1 TLR1 TLR5 TLR9 TM4SF1 TMED7 TMED7-TICAM2 TMEM17 TMEM88 TMPRSS6 TMSB15A TMSB15B TNF TNFAIP3 TNFRSF10B TNFRSF11B TNFRSF12A TNFRSF13B TNFRSF1A TNFRSF1B TNFRSF25 TNFRSF9 TNFSF10 TNFSF12 TNFSF12-TNFSF13 TNIK TNK2 TNKS TNKS2 TNMD TNNT1 TNS3 TOE1 TOP2A TOX3 TP53 TP53BP1 TP63 TP73 TPH1 TPM3 TPX2 TRA TRA2A TRIB3 TRIM13 TRIM29 TRIM33 TRIM59 TRIM62 TRIML2 TRIP10 TRIT1 TRNP1 TRPC3 TRPV2 TSPAN1 TSPO TTC4 TTF1 TTK TUFT1 TUG1 TUSC2 TWIST1 TXN TXNIP TXNRD1 TXNRD2 TYMS UBAP2 UBASH3B UBE2B UBE2Q1 UBIAD1 UBR4 UBR5 UBR7 UCHL3 UCN UIMC1 ULK1 UQCRFS1 UQCRH UROD USP2 USP39 UTRN UVRAG VANGL1 VASH2 VCAM1 VDAC1 VDR VEGFA VEZF1 VGLL4 VHL VIM VPS45 VPS51 VTCN1 WARS1 WARS2 WASF3 WBP2 WDR77 WEE1 WIF1 WNK1 WNK2 WNT1 WNT10B WNT3 WNT3A WNT4 WNT5A WT1 WWC1 WWOX WWTR1 XBP1 XIAP XPC XPO1 XRCC1 XRCC2 XRCC3 XRCC4 YAP1 YBX1 YIPF1 YY1AP1 ZBTB8A ZEB1 ZEB2 ZFX ZIC1 ZNF326 ZNF469 ZNF654 ZNRD2 ZRANB1 ZSCAN1

Column: Table1.XLSX-Sheet1-Curcumin-related_targets
Caption: Click here for additional data file
Genes (116): ABCC1 ABCC5 ADAM10 ADAM17 AGTR1 AKT1 ALOX5 ALOX5AP ALPL ANPEP APH1A APH1B APP AR AURKA AURKB BACE1 BCL2 BMP1 BRAF CA1 CA12 CA13 CA14 CA2 CA5A CA5B CA6 CA7 CA9 CBR1 CCNA1 CCNA2 CDK2 CDK5 CDK5R1 CELA1 CFD CHEK1 CHUK CSF1R CXCR2 DPP4 DPP7 EGFR EP300 FUT4 FUT7 GCGR GLO1 GRIK1 GRIK2 GRM2 GSK3B GSTP1 HDAC10 HDAC3 HPGD HSD11B1 HSD17B3 HSP90AB1 HTR1A IKBKG IMPDH1 IMPDH2 JAK1 JAK2 KCNH2 LIPC LIPG MAOA MAP3K12 MELK MMP12 MMP13 MMP14 MMP16 MMP3 MMP7 MMP8 MMP9 NCOR2 NCSTN NFE2L2 NOX4 P2RY12 PDK1 PPARG PREP PSEN1 PSEN2 PSENEN PTGES PTGS1 PTGS2 QPCT RAF1 RPS6KB1 SERPINE1 SGK1 SHBG SPHK1 SPHK2 ST3GAL3 STAT3 THRA THRB TLR9 TNF TOP1 TOP2A TYR VDR WDR5 WEE1 YWHAG

Column: Table3.XLSX-Sheet1-The_common_targets_of_curcumin_and_TNBC
Caption: Click here for additional data file
Genes (40): ABCC1 ADAM10 ADAM17 AKT1 AR AURKA BCL2 CA9 CDK2 CHEK1 CHUK CXCR2 EGFR EP300 GSK3B GSTP1 HDAC3 JAK1 JAK2 LIPG MELK MMP12 MMP14 MMP7 MMP9 NCSTN NFE2L2 PPARG PTGS2 RAF1 RPS6KB1 SERPINE1 SPHK1 STAT3 THRB TLR9 TNF TOP2A VDR WEE1

Column: fphar-13-920514.nxml--Name
Caption: CUR or the co-crystallized ligand with the selected protein targets (receptors) were shown in **Table 2**  The binding energies of CUR or co-crystallized ligands with related protein targetsCURSTAT3AKT1TNFPTGS2MMP9EGFRPPARGNFE2L2 aEP300GSK3B
Genes (10): AKT1 EGFR EP300 GSK3B MMP9 NFE2L2 PPARG PTGS2 STAT3 TNF
